Paper: PMC9137990
Gene lists read by software from the paper's tables and supplementary files (Rummagene). Names were converted to human gene symbols, whatever the organism studied; row order is not kept.

Column: biology-11-00682.nxml--Gene
Caption: in intercostal skeletal muscle tissues to identify potentially “global” GGF2-mediated alterations. As shown in **Table 1**  Genes differentially expressed in cardiac and skeletal muscle of GGF2-treated post-MI pigsNR4A3FOSRNDBTG2PPP1R15AIER5PAAF1ATP1B4COL1A2EFEMP1LAMB1LUMTHY1ECM1FAPDPTFBN1PRPS2NID1PLSCR4WNT5AFSCN1COL4A1ACER3COL5A2PRTFDC1CD55COL3A1HBBHBAARMCX2
Genes (30): BTG2 CD55 LAMB1 PPP1R15A LUM PLSCR4 COL5A2 ATP1B4 WNT5A PRPS2 FBN1 HBB SCN2A ECM1 NID1 ARMCX2 FSCN1 FOS PRTFDC1 FAP ACER3 THY1 EFEMP1 IER5 COL1A2 PAAF1 COL3A1 NR4A3 COL4A1 DPT
